Paper: PMC7881408
Source: Rummagene, which extracts columns of genes from supplementary tables. Genes are given as human symbols even where the study used another organism, and not in the table's order.

Column: GHFBB-13-S113.nxml--Gene_Name
Caption: The extracted peptides were analyzed by MALDI TOF. Seven selected spots are summarized in **Table 2**  The key proteins in the protein–protein interaction network of decompensated HCV-cirrhosis. The data are sorted according to degree score from largest to smallest. The asterisked nodes are introduced as hub-bottleneck (high degree and BC).The cut-off for BC is ≥ 0.05ALB*HP*TSPOPRDM10APOA1APOETFIL6
Genes (6): APOA1, APOE, IL6, PRDM10, TF, TSPO
